Paper: PMC9618900
Source: Rummagene, which extracts columns of genes from supplementary tables. Genes are given as human symbols even where the study used another organism, and not in the table's order.

Column: alm-43-2-214.nxml--Antibody_target
Caption: rates based on the manufacturer’s and our reference values ranged 0.4%–97.1% and 10.3%–14.9%, respectively (**Table 1**)  Positivity rates for 32 non-HLA antibodies based on the manufacturer’s reference values (95%) and those established in the present study (N=241)Reference values (MFI)AGRINAGTARHGDIBAURKACD36CHAF1BCSCL9CXCL10CXCL11EIF2AENOFLRTGAPDHGDNFGSTT1HNRNPKIFIH1IFNGLG3LMNALMNBMyosinPECRPLA2RPPIAPRKCHPRKCZPTPRNREG3ATNFATUBA1BVM
Genes (26): AGRN, AGT, ARHGDIB, AURKA, CD36, CHAF1B, CXCL10, CXCL11, EIF2A, GAPDH, GDNF, GSTT1, HNRNPK, IFIH1, IFNG, LMNA, LMNB1, PECR, PLA2R1, PPIA, PRKCH, PRKCZ, PTPRN, REG3A, TNF, TUBA1B
